Source: Rummagene, which extracts columns of genes from supplementary tables. Genes are given as human symbols even where the study used another organism, and not in the table's order.

Genes (116): BMAL1, PLOD2, DAGLA, SNAI2, AGTRAP, NPAS2, TUBA3E, FANCF, KIAA0753, SH3GLB1, MAGI2, BCAT1, NDE1, CABLES1, SACK1D, BANF1, LEF1, RAD54B, TOM1L1, SIPA1, DSCC1, STARD13, TEAD3, SERPINF1, CLIC1, IQGAP1, SUSD2, RUNX1, POGZ, ADM, LOXL2, STOX1, CCNT2, ATP1B1, SERPINE1, E2F6, CAV2, FGFR1, ISG15, SPRED1, ENDOG, SP100, ZNF268, KRIT1, WHAMM, DTX3L, ERAP1, SFN, FOSL1, PRKCE, PLAT, S100B, ANXA1, SP1, EVI5, ANGPT2, FAP, EXO1, LIG3, INTS3, MCM3, SETDB2, CALR, CASP2, ZMYND11, CPEB2, CDKN1B, GIPC1, TUBB2A, CHEK1, PKMYT1, PLXNB2, RAD9B, CEACAM1, SPRY2, BOD1, DNMT3A, INSM2, DDIT4, WIZ, GLI3, NEK10, ITGB8, PARP9, MNS1, GATA3, LATS2, ECT2, MAD1L1, RRM2, CCNA2, CCNJL, MX2, TUBA1C, HP1BP3, SMC3, RPAIN, UBE2E2, RASSF4, BIN3, TRIM71, EMILIN1, GINS4, PSMB2, CCNI, CCNYL1, REEP4, ERN1, MYC, CDK6, MMP14, PLOD1, NUMB, MND1, TWIST1, CCND1
Column: 12885_2022_10339_MOESM1_ESM.docx-1-Gene
Caption: a linear weighted model of genes to predict radiosensitivity. Scott et al. used the **1**  Additional file 1. Supplementary Material Prediction of Radiosensitivity and Radiocurability Using a Novel Supervised Artificial Neural Network. Supplementary Fig. 1. Our 3-step workflow for identifying multi-omics RRS. Supplementary Fig. 2. Identification of radiation related signatures. Supplementary Fig. 3. ANN-SCGP with full connection and 1 hidden layer to fit SF2. Supplementary Fig. 4. ANN-SCGP model contained 2 hidden layers, 61 deep nodes and 1 SF2-predicted regressor on the final layer. Supplementary Fig. 5. Consensus clustering of SCM of ANN-SCGP in CCLE and GDSC. Supplementary Fig. 6. Scatter plot of uncertainty and RMSE in CCLE. Supplementary Fig. 7. Scatter plot of uncertainty and RMSE in GDSC. Supplementary Fig. 8. ANN-SCGP with 2 hidden layers and 288 RRS inputs. Supplementary Fig. 9. The inclusion and exclusion strategies of TCGA cohorts. Supplementary Fig. 10. ANN-SCGP accurately predicted radiocurability. Supplementary Fig. 11. Survival curves of high and low radiocurability groups in TCGA cohorts. Supplementary Fig. 12. ANN-SCGP with 1 hidden layer. Supplementary Fig. 13. Priori gene interactions via STRING. Supplementary Fig. 14. Gene-deep node interactions in SCM. Additional Figure S1. SF2 conformed to beta distribution. Supplementary Table 1. A summary table of previous gene model studies on radiosensitivity. Supplementary Table 2. Radiation-related signatures. Supplementary Table 3. Comparison of SF2 prediction in the dataset from the He's study. Supplementary Table 4. Multivariate Cox regression analysis in TCGA patients with RT in cross validation 1. Supplementary Table 5. Multivariate Cox regression analysis in TCGA patients with RT in cross validation 2. Supplementary Table 6. AUC of T value of C-index between high-low occlusion score groups in each cut-off point. Supplementary Table 7. AUC of T value of HR of HRD & mutation scores in each cut-off point. Supplementary Table 8. AUC of T value of HR of immune infiltration scores in each cut-off point. Additional Table S1. The 82 CCLE cell lines with complete omics data and SF2 annotations from previous laboratory studies. Additional Table S2. Simple ANN-SCGP model with PQC outperformed CPH in training and testing of all the 4 datasets after 3,000 iterations

Genes (48): TBX3, GPR3, YAP1, ATF5, WNT2B, PDK1, CDK5R1, ARHGEF10, CDC20, NES, TP73, TRRAP, TH, INO80, GADD45GIP1, PUM1, CDK18, ENSA, ANXA11, NDE1, TUBA4A, CDK6, TSPAN12, RRAS, VASN, MDK, CDCA2, DCTN2, GDPD5, DNMT3A, RPTOR, PRKCG, SIX2, BRSK1, BMI1, PHGDH, UBE2L3, ZFHX3, GEM, RARA, CDC14B, TUBA1C, MAPK13, SOX18, AXIN2, CHMP4C, CEP70, LOXL2
Column: 12885_2022_10339_MOESM1_ESM.docx-1-Gene_1

Genes (104): PSMA6, WRAP73, MMP14, ITPR1, ADAM12, VHL, CXCL12, AVPI1, HIF1AN, CCNJ, MMS19, GNB1, FOXA1, DCLRE1A, CUZD1, KLHL9, FGF8, FBXL18, MMRN2, INSM2, CDKN3, SIRT1, TWIST1, SYNJ2BP, PCGF6, FBXL15, CEP55, TP73, TACC2, NSMCE4A, CDK11A, DACT1, HHEX, BUB3, TGM1, MNAT1, C14orf39, LZTS2, KIF11, METTL3, PTEN, PPM1A, DAGLB, SRSF5, FANCD2, CHMP4A, REC8, MKI67, PSMC6, ARL8B, PMS2, PSMA3, ARL3, AHR, SETMAR, DLGAP5, PSME2, DNTT, PDCD4, BMP4, ANKRD1, CMA1, CCNL2, MCMBP, CGRRF1, SFR1, TDRD1, ANK3, NODAL, CBX3, WDHD1, BCCIP, AURKAIP1, AFAP1L2, MARVELD1, DNA2, MEOX2, FGFR2, GRK5, CDK11B, PDLIM1, SLC8A3, HDAC9, EGLN3, GBF1, TCF7L2, BTRC, PLEKHN1, VAX1, POLL, PSME1, OGG1, NOLC1, KIF20B, RASSF4, ISG15, SUPT16H, HELLS, AJUBA, CAMK1, ACTR1A, UBE2D1, GPR15LG, KLLN
Column: 12885_2022_10339_MOESM1_ESM.docx-1-Gene_2

Genes (18): RPS6KA2, NOTCH1, ERBB2, IQGAP1, HSPG2, ROCK2, KMT2E, SMAD4, PRKD2, PLAT, CENPE, SND1, CEP57, ATRX, SETX, TTC28, NFE2L2, UBR5
Column: 12885_2022_10339_MOESM1_ESM.docx-1-Gene_3

Paper: PMC9713966
